Paper: PMC10721850
Source: Rummagene, which extracts columns of genes from supplementary tables. Genes are given as human symbols even where the study used another organism, and not in the table's order.

Column: jrd-69-337.nxml--Genes
Caption: cycles of denaturation at 95ºC for 10 sec, annealing at the temperature indicated in **Table 1**  Sequences of primers used for quantitative RT-PCRER2FSHRCYP19A1ACTBLHCGRSTARHSD17BCYP11A1GAPDH
Genes (7): GAPDH, LHCGR, CYP19A1, STAR, FSHR, ACTB, CYP11A1
